Paper: PMC10607416
Gene lists read by software from the paper's tables and supplementary files (Rummagene). Names were converted to human gene symbols, whatever the organism studied; row order is not kept.

Column: bjr.20230126.suppl-01.docx-2-Case
Caption: Click here for additional data file
Genes (8): C12orf57, C4A, C2, C3, C6, C5, C7, C9
